Gene lists read by software from the paper's tables and supplementary files (Rummagene). Names were converted to human gene symbols, whatever the organism studied; row order is not kept.

Genes (67): THEM4, BDKRB2, CD44, IL1R1, KIF16B, ACOX1, GYS1, CREM, HSPG2, FARSB, HLA-C, ID1, BTN3A2, RHOB, DDX3X, IDS, DUSP1, KIF14, ELK1, CRKL, FKBP14, CHRNB1, CLEC2B, F2R, KIF3B, DEGS1, BCL6, DZANK1, HIP1, ATP6V1A, CSMD1, GTF2H3, IL10RB, EGR2, IL10RA, CENPF, PRAF2, DDOST, DCLRE1C, ADAT1, TTPAL, ENC1, LCMT2, INPP1, GCA, FOSL1, CDH12, FAM13A, IER5, ICAM1, COL15A1, APEH, HBS1L, DIAPH1, IL6ST, GALNS, CDKAL1, APPBP2, CELSR3, ITGA5, CDKN1A, TIMM10B, UTP14C, DSN1, IL6, EIF5, DBT
Column: 1471-2407-8-264.nxml--Gene_Name
Caption: This analysis showed that there is a significant enrichment for cell cycle (P < 1e-**3**)  The subset of CREB target genes associated with cancer according to Ingenuity Pathways AnalysisDownregulated Cancer GenesABCG2ANGBCL2L11BECN1BMXCA2CENPECNN1CREB1CUL5GFI1BKLF5MDM2 (includes EG:4193)MPHOSPH1MSH2MVDNR4A3NUMBPPP1R2PTGS2RB1CC1SILVSMC2SMC3TFDP2THRBUBE2BVRK1WWOXUpregulated cancer GenesACOX1ARID1ABCL6BDKRB2CD44CDKN1ACOL15A1CREMCRKLDCLRE1CDEGS1DIAPH1DUSP1EGR2ELK1ENC1F2RFOSL1HIP1HSPG2 (includes EG:3339)ICAM1ID1IL6IL1R1IL6STITGA5KIF14METAP2NCOA3NDRG1PHLDA1PLATRASSF1RBL1RELRHOBSERPINB9SUFUTIMP1TNFRSF21USP2

Genes (63): EFTUD2, SFPQ, RNASET2, PHLDA1, ARID1A, VPS4B, PAFAH2, PLAT, ZNF221, TRIM26, SNAP29, LRRFIP1, PPFIBP1, TIGD6, REL, SON, PHC3, RAB29, PPARGC1A, LDLR, YME1L1, USP2, LGALS3BP, METAP2, ZNF155, ZFP37, TIMP1, OTC, RBL1, SLC38A2, TUBA1A, PDLIM5, TENM1, SLC39A6, PPP1R3B, ZNF324, NPRL2, PHLDA2, TNFRSF21, NCOA3, SPAST, SUFU, SERPINB9, SMN1, PLEKHB2, TTF1, SPEN, SLC31A1, RASSF1, OPA3, RNF32, ZNF189, MOCS3, MRPS10, PPP1R10, TPM4, SLC35E3, ZNF142, TAP1, RABL2B, NDRG1, RIOK3, RHOBTB3
Column: 1471-2407-8-264.nxml--Gene_Name_1

Genes (68): CREB1, NCOA3, PHLDA1, USP2, F2R, NUMB, NR4A3, DIAPH1, CNN1, EGR2, CRKL, RHOB, RB1CC1, SUFU, CREM, NDRG1, DUSP1, TIMP1, MVD, KIF20B, SMC3, ELK1, PPP1R2, RASSF1, THRB, VRK1, CA2, PMEL, IL1R1, ABCG2, ICAM1, CDKN1A, PTGS2, DEGS1, FOSL1, TFDP2, WWOX, SERPINB9, ARID1A, MSH2, KIF14, BDKRB2, CD44, ANG, DCLRE1C, BMX, PLAT, GFI1B, ENC1, IL6ST, METAP2, TNFRSF21, KLF5, IL6, ID1, BCL2L11, CUL5, REL, UBE2B, SMC2, ACOX1, BCL6, BECN1, COL15A1, RBL1, HIP1, ITGA5, CENPE
Column: 1471-2407-8-264.nxml--Name

Paper: PMC2647550
